Source: Rummagene, which extracts columns of genes from supplementary tables. Genes are given as human symbols even where the study used another organism, and not in the table's order.

Genes (229): ACAN, ACTA1, ACTA2, ACTB, ACTG1, ACTG2, ADCY1, ADCY2, ADCY3, AKT1, ARAF, BCAR1, BRAF, CAV1, CD47, CDC42, COL10A1, COL11A1, COL11A2, COL12A1, COL13A1, COL14A1, COL15A1, COL16A1, COL17A1, COL18A1, COL19A1, COL1A1, COL1A2, COL20A1, COL21A1, COL22A1, COL23A1, COL24A1, COL25A1, COL27A1, COL2A1, COL3A1, COL4A1, COL4A2, COL4A3, COL4A4, COL4A5, COL4A6, COL5A1, COL5A2, COL5A3, COL6A1, COL6A2, COL6A3, COL7A1, COL8A1, COL8A2, COL9A1, COL9A2, COL9A3, CRK, DOCK1, ECM1, ECM2, EFEMP1, EFEMP2, ELK1, ELN, EPYC, FBN1, FBN2, FBN3, FN1, FOS, FRAS1, FREM1, FREM2, FREM3, FYN, GNA11, GNA12, GNA13, GNA14, GNA15, GNAQ, GNAS, GNB1, GNB2, GNB3, GNB4, GNB5, GNG2, GNG3, GNG4, GRB2, GRB7, GSN, HAPLN1, HAPLN2, HAPLN3, HAPLN4, HRAS, HSPG2, IMPG1, IMPG2, ITGA1, ITGA10, ITGA11, ITGA2, ITGA2B, ITGA3, ITGA4, ITGA5, ITGA6, ITGA7, ITGA8, ITGA9, ITGAD, ITGAE, ITGAL, ITGAM, ITGAV, ITGAX, ITGB1, ITGB2, ITGB3, ITGB4, ITGB5, ITGB6, ITGB7, ITGB8, JUN, KRAS, LAMA1, LAMA2, LAMA3, LAMA4, LAMA5, LAMB1, LAMB2, LAMB3, LAMB4, LAMC1, LAMC2, LAMC3, MAP2K1, MAP2K2, MAP2K3, MAP2K4, MAP2K5, MAP2K6, MAP3K1, MAP3K2, MAP3K3, MAP3K4, MAP3K5, MAPK1, MAPK10, MAPK3, MAPK8, MAPK9, MEPE, MMRN2, MRAS, MYC, MYLK, NCAN, NRAS, PAK1, PAK2, PAK3, PAK4, PAK5, PAK6, PFN1, PFN2, PIK3R1, PIK3R2, PIK3R3, PIK3R4, PIK3R5, PIP4K2A, PIP4K2B, PIP4K2C, PIP5K1A, PIP5K1B, PIP5K1C, PLCG1, PLCG2, PLPP3, PPP1CB, PPP1R12A, PPP1R12B, PRG2, PRG4, PRKACA, PRKACB, PRKACG, PRKAR1A, PRKAR1B, PRKAR2A, PRKAR2B, PTK2, PTK2B, PXN, RAC1, RAC2, RAC3, RAF1, RHOA, ROCK1, ROCK2, RRAS, RRAS2, SMC3, SOS1, SOS2, SPOCK1, SPOCK2, SPOCK3, SPON1, SPON2, SPP1, SRC, SRF, TLN1, TLN2, TNC, VAV1, VAV2, VAV3, VCAN, VCL
Column: oncotarget-05-10198-s002.xlsx-Sheet1-Integrin_SIgnaling_Pathway
Caption: tissue transcriptomic data, we obtained the PAS profiles characteristic of the above cancer types (**Supplementary datasets 2**)

Genes (6): CCN2, ETS1, HIF1A, LOXL2, SNAI1, TWIST1
Column: oncotarget-05-10198-s002.xlsx-Sheet1-Interactions_Report
Caption: tissue transcriptomic data, we obtained the PAS profiles characteristic of the above cancer types (**Supplementary datasets 2**)

Genes (92): ARHGEF1, ARHGEF10, ARHGEF11, ARHGEF12, ARHGEF15, ARHGEF16, ARHGEF2, ARHGEF3, ARHGEF4, ARHGEF5, ARHGEF6, ARHGEF7, ARHGEF9, ATF4, CREB1, CREB3, CREB3L4, EIF4E, EIF4EBP1, H3-3A, H3-3B, H3-4, H3C1, H3C10, H3C11, H3C12, H3C14, H3C2, H3C3, H3C4, H3C6, H3C7, H3C8, IFNA1, IFNA10, IFNA13, IFNA14, IFNA16, IFNA17, IFNA2, IFNA21, IFNA4, IFNA5, IFNA6, IFNA7, IFNA8, IFNAR1, IFNAR2, IFNB1, IFNG, IFNGR1, IFNGR2, IFNK, IFNW1, IL6, IRF9, IRS1, IRS2, JAK1, JAK2, MAP2K3, MAP2K6, MAP3K1, MAP3K2, MAP3K3, MAP3K4, MAP3K5, MAP3K6, MAPK11, MAPK12, MAPK13, MAPK14, MCF2L, MTOR, NET1, PIK3R1, PIK3R2, PIK3R3, PIK3R4, PIK3R5, PRKCD, RAC1, RPS6, RPS6KA4, RPS6KA5, RPS6KB1, STAT1, STAT2, TYK2, VAV1, VAV2, VAV3
Column: oncotarget-05-10198-s002.xlsx-Sheet1-Interferon_Pathway
Caption: tissue transcriptomic data, we obtained the PAS profiles characteristic of the above cancer types (**Supplementary datasets 2**)

Genes (172): ATF4, ATP2C1, BTK, CACNA1A, CACNA1B, CACNA1C, CACNA1D, CACNA1E, CACNA1F, CACNA1G, CACNA1H, CACNA1I, CACNA1S, CACNA2D1, CACNA2D2, CACNA2D3, CACNA2D4, CACNB1, CACNB2, CACNB3, CACNB4, CACNG1, CACNG2, CACNG3, CACNG4, CACNG5, CACNG6, CACNG7, CACNG8, CALM1, CALM2, CALM3, CAMK2A, CAMK2B, CAMK2D, CAMK2G, CAMK4, CAMKK1, CAMKK2, CD19, CD247, CD3D, CD3E, CD3G, CD79A, CD79B, CREB1, CREB3, CREB3L4, CREBBP, EGF, EGFR, EP300, FGF1, FGF10, FGF11, FGF12, FGF13, FGF14, FGF16, FGF17, FGF18, FGF19, FGF2, FGF20, FGF21, FGF22, FGF23, FGF5, FGF6, FGF7, FGF8, FGFR1, FGFR2, FLT1, FLT4, FYB1, FYN, GNA11, GNA12, GNA13, GNA14, GNA15, GNAI1, GNAI2, GNAI3, GNAL, GNAO1, GNAQ, GNAS, GNAT1, GNAT2, GNAT3, GNAZ, GNB1, GNB2, GNB3, GNB4, GNB5, GNG10, GNG11, GNG12, GNG13, GNG2, GNG3, GNG4, GNG5, GNG7, GNG8, GNGT1, GNGT2, GRAP2, GRB2, HDAC9, HRAS, ITK, ITPR1, ITPR2, ITPR3, KDR, LAT, LCP2, MEF2A, MEF2B, MEF2C, MEF2D, MET, NFATC2, NGFR, OGFR, PIK3C2A, PIK3C2B, PIK3C2G, PIK3C3, PIK3CA, PIK3CB, PIK3CD, PIK3R1, PIK3R2, PIK3R3, PIK3R4, PIK3R5, PLCB1, PLCB2, PLCB3, PLCB4, PLCD1, PLCD3, PLCD4, PLCE1, PLCG1, PLCG2, PLCZ1, PPP3CA, PPP3CB, PPP3CC, PPP3R1, PPP3R2, PTEN, SHC1, SHC2, SHC3, SOS1, SOS2, SYK, VAV1, VAV2, VAV3, VEGFA, VEGFB, VEGFC, ZAP70
Column: oncotarget-05-10198-s002.xlsx-Sheet1-IP3_Pathway
Caption: tissue transcriptomic data, we obtained the PAS profiles characteristic of the above cancer types (**Supplementary datasets 2**)

Genes (57): AKT1, BRCA1, CISH, CREBBP, EP300, FOS, GRB2, HRAS, IRF9, JAK1, JAK2, JUN, KPNA1, KRAS, MAP2K1, MAP2K2, MAP2K3, MAP2K4, MAP2K5, MAP2K6, MAPK1, MAPK3, MCM5, MRAS, MYC, NFKB1, NFKB2, NRAS, PIAS1, PIAS3, PIK3CA, PTPN11, PTPN6, RAF1, RAN, REL, RELA, RELB, RRAS, RRAS2, SH2B1, SMAD1, SMAD2, SMAD3, SMAD4, SMAD5, SMAD6, SMAD9, SOS1, SOS2, SP1, STAT1, STAT2, STAT3, STAT5A, TYK2, UBE2I
Column: oncotarget-05-10198-s002.xlsx-Sheet1-JAK_mStat_Pathway
Caption: tissue transcriptomic data, we obtained the PAS profiles characteristic of the above cancer types (**Supplementary datasets 2**)

Genes (357): ALK, ANGPT1, ANGPT2, ANGPT4, ANGPTL1, ANGPTL6, AREG, ARHGEF1, ATF2, AXL, BAX, BCL2, BDNF, BMP1, BMP10, BMP15, BMP2, BMP3, BMP4, BMP5, BMP6, BMP7, BMP8A, BMP8B, BTC, BTK, CCL1, CCL11, CCL13, CCL14, CCL15, CCL16, CCL17, CCL18, CCL19, CCL2, CCL20, CCL21, CCL22, CCL23, CCL24, CCL25, CCL26, CCL27, CCL28, CCL3, CCL3L1, CCL4, CCL5, CCL7, CCL8, CCN2, CD2, CD4, CD80, CDC42, CEBPB, CHUK, CLEC11A, CRIPTO, CRK, CRKL, CSF1R, CSF2RB, CXCL12, DAXX, DCX, DDR1, DDR2, DRC4, DUSP1, DUSP10, DUSP14, DUSP16, DUSP4, DUSP6, DUSP7, DUSP9, EGF, EGFR, ELK1, EPHA1, EPHA2, EPHA3, EPHA4, EPHA5, EPHA7, EPHA8, EPHB1, EPHB2, EPHB3, EPHB4, EPHB6, EPOR, ERBB2, ERBB3, ERBB4, FGF1, FGF10, FGF11, FGF12, FGF13, FGF14, FGF16, FGF17, FGF18, FGF19, FGF2, FGF20, FGF21, FGF22, FGF23, FGF4, FGF5, FGF6, FGF7, FGF8, FGFR1, FGFR2, FGFR3, FGFR4, FLT1, FLT3, FLT4, FYRD1, GAS1, GAS2, GAS6, GCFC2, GDF1, GDF10, GDF15, GDF2, GDF5, GDF6, GDF9, GFER, GH1, GH2, GHRH, GMFG, GNA12, GNA13, GNB1, GNB2, GNB3, GNB4, GNB5, GNG10, GNG11, GNG12, GNG13, GNG2, GNG3, GNG4, GNG5, GNG7, GNG8, GNGT1, GNGT2, GNRH1, GNRH2, GPC6, GPR119, GRB2, HDGF, HGF, HNF1A, HNF1B, HNF4A, HRAS, HSF1, IGF1, IGF1R, IGF2, IL10RA, IL10RB, IL17RC, IL18R1, IL1R1, IL2, IL2RA, IL2RB, IL2RG, IL3, IL3RA, IL4R, IL6, IL6R, IL7R, IL9, IL9R, INSR, INSRR, IRS1, JUN, KDR, KIT, KITLG, KLF10, KRAS, LEFTY1, LEFTY2, LHB, LIFR, LMTK1, LMTK2, LMTK3, LTBP1, LTBP2, LTBP3, LTBP4, MAP1B, MAP2, MAP2K4, MAP2K7, MAP3K1, MAP3K10, MAP3K11, MAP3K4, MAP3K5, MAP3K7, MAP3K9, MAP4K1, MAP4K2, MAP4K3, MAP4K4, MAP4K5, MAPK10, MAPK8, MAPK8IP1, MAPK8IP2, MAPK8IP3, MAPK9, MDK, MERTK, MET, MRAS, MST1R, MUSK, NFATC2, NFATC3, NFE2L1, NGF, NGFR, NRAS, NRG1, NRG2, NRG3, NRG4, NTF3, NTF4, NTRK1, NTRK2, NTRK3, NUDT6, OGN, P2RY13, PAK1, PAK2, PAK3, PAK4, PAK5, PAK6, PDGFA, PDGFB, PDGFC, PDGFD, PDGFRA, PDGFRB, PENK, PGF, PIK3R1, PIK3R2, PIK3R3, PIK3R4, PIK3R5, PLPP3, PPBP, PROK1, PSIP1, PTK7, PTN, PXN, RAC1, RAC2, RAC3, RAF1, RET, RHOA, RIPK1, ROR1, ROR2, ROS1, RRAS, RRAS2, RYK, SEMA3A, SEMA4B, SEMA4G, SEMA5A, SH3RF1, SMAD4, SOS1, SOS2, SPIRE1, SPIRE2, SPON1, STAT4, TCF12, TCF15, TCF19, TCF20, TCF21, TCF23, TCF3, TCF4, TCF7, TCF7L1, TCF7L2, TEAD1, TEAD4, TEK, TFAM, TGFA, TGFB1, TGFB2, TGFB3, THPO, TIE1, TIMP1, TIMP2, TIMP3, TIMP4, TNFRSF10A, TNFRSF10B, TNFRSF10C, TNFRSF10D, TNFRSF13C, TNFRSF17, TNFRSF18, TNFRSF1A, TNFRSF1B, TNFRSF25, TNFSF10, TNFSF13B, TP53, TRADD, TRAF2, TYMP, TYRO3, UTS2, VEGFB, VEGFC, VEGFD, ZEB1, ZNF354A
Column: oncotarget-05-10198-s002.xlsx-Sheet1-JNK_Pathway
Caption: tissue transcriptomic data, we obtained the PAS profiles characteristic of the above cancer types (**Supplementary datasets 2**)

Genes (291): ANGPT1, ANGPT2, ANGPT4, ANGPTL1, ARAF, ARHGEF1, ARHGEF10, ARHGEF11, ARHGEF12, ARHGEF15, ARHGEF16, ARHGEF2, ARHGEF3, ARHGEF4, ARHGEF5, ARHGEF6, ARHGEF7, ARHGEF9, ATF2, ATF4, BAX, BCL2, BMP1, BMP10, BMP15, BMP2, BMP3, BMP4, BMP6, BMP7, BMP8B, BRAF, BTK, CCL1, CCL11, CCL13, CCL14, CCL15, CCL16, CCL17, CCL18, CCL19, CCL2, CCL20, CCL21, CCL22, CCL23, CCL24, CCL25, CCL26, CCL27, CCL28, CCL3, CCL3L1, CCL4, CCL5, CCL7, CCL8, CD2, CD4, CDC42, CHUK, CREB1, CREB3, CREB3L4, CRK, CRKL, CSF2RB, CXCL8, DAXX, EGF, EGFR, EIF4E, ELK1, FGF1, FGF10, FGF11, FGF12, FGF13, FGF14, FGF16, FGF17, FGF18, FGF19, FGF2, FGF20, FGF21, FGF22, FGF23, FGF4, FGF5, FGF6, FGF7, FGF8, FGFR1, FGFR2, FGFR3, FGFR4, FLT1, FLT4, GNA11, GNA12, GNA13, GNA14, GNA15, GNAQ, GNAS, GNB1, GNB2, GNB3, GNB4, GNB5, GNG2, GNG3, GNG4, GRB2, H3-3A, H3-3B, H3-4, H3C1, H3C10, H3C11, H3C12, H3C14, H3C2, H3C3, H3C4, H3C6, H3C7, H3C8, HRAS, HSPB1, IKBKB, IKBKE, IKBKG, IL10, IL10RA, IL10RB, IL11, IL11RA, IL12A, IL12B, IL12RB1, IL12RB2, IL13, IL13RA1, IL13RA2, IL15, IL15RA, IL16, IL17A, IL17RC, IL18, IL18R1, IL19, IL1A, IL1B, IL1R1, IL2, IL20, IL20RA, IL22, IL22RA1, IL22RA2, IL23A, IL24, IL26, IL2RA, IL2RB, IL2RG, IL3, IL3RA, IL4, IL4R, IL5, IL6, IL6R, IL7, IL7R, IL9, IL9R, JUN, KDR, KRAS, LEFTY2, LTA, MAP2K1, MAP2K2, MAP2K3, MAP2K4, MAP2K5, MAP2K6, MAP2K7, MAP3K1, MAP3K10, MAP3K11, MAP3K12, MAP3K13, MAP3K14, MAP3K2, MAP3K3, MAP3K4, MAP3K5, MAP3K6, MAP3K7, MAP3K8, MAP4K1, MAP4K2, MAP4K3, MAP4K4, MAP4K5, MAPK1, MAPK10, MAPK11, MAPK12, MAPK13, MAPK14, MAPK3, MAPK4, MAPK6, MAPK7, MAPK8, MAPK9, MAPKAPK2, MAPKAPK3, MAPKAPK5, MCF2L, MET, MKNK1, MKNK2, MRAS, NET1, NFKB1, NFKB2, NFKBIA, NFKBIB, NFKBIE, NGFR, NRAS, OGFR, PAK1, PAK2, PIK3C2A, PIK3C2B, PIK3C2G, PIK3C3, PIK3CA, PIK3CB, PIK3CD, PIK3R1, PIK3R2, PIK3R3, PIK3R4, PIK3R5, RAC1, RAC2, RAC3, RAF1, REL, RELA, RELB, RIPK1, RPS6KA1, RPS6KA2, RPS6KA3, RPS6KA4, RPS6KA5, RRAS, RRAS2, SHC1, SHC2, SHC3, SOS1, SOS2, TGFB1, TGFB2, TGFB3, TGFBR1, TGFBR2, TGFBR3, TNF, TNFRSF17, TNFRSF1A, TNFRSF1B, TNFSF10, TNFSF13B, TRADD, TRAF2, VEGFB, VEGFC, VEGFD
Column: oncotarget-05-10198-s002.xlsx-Sheet1-MAPK_Family_Pathway
Caption: tissue transcriptomic data, we obtained the PAS profiles characteristic of the above cancer types (**Supplementary datasets 2**)

Genes (518): ACAN, ADCY1, ADCY2, ADCY3, ADCY4, ADCY5, ADCY6, ADCY7, ADCY8, ADCY9, ALK, ANGPTL6, ARAF, AREG, ATF1, ATF2, ATF3, ATF4, ATF5, ATF6, ATF7, AXL, BCAR1, BCL2, BDNF, BMP1, BMP10, BMP2, BMP3, BMP4, BMP5, BMP6, BMP7, BMP8A, BRAF, BTC, CCN2, CDC42, CEBPB, CHUK, CLEC11A, CLEC14A, CNKSR1, COL10A1, COL11A1, COL11A2, COL12A1, COL13A1, COL14A1, COL15A1, COL16A1, COL17A1, COL18A1, COL19A1, COL1A1, COL1A2, COL20A1, COL21A1, COL22A1, COL23A1, COL24A1, COL25A1, COL27A1, COL2A1, COL3A1, COL4A1, COL4A2, COL4A3, COL4A4, COL4A5, COL4A6, COL5A1, COL5A2, COL5A3, COL6A1, COL6A2, COL6A3, COL7A1, COL8A1, COL8A2, COL9A1, COL9A2, COL9A3, CREB1, CREB3, CREB3L4, CRIPTO, CSF1R, CXCL12, DDIT3, DDR1, DDR2, DRC4, ECM1, ECM2, EFEMP1, EFEMP2, EGF, EGFR, ELK1, ELN, EPHA1, EPHA2, EPHA3, EPHA4, EPHA5, EPHA7, EPHA8, EPHB1, EPHB2, EPHB3, EPHB4, EPHB6, EPOR, EPYC, ERBB2, ERBB3, ERBB4, FBN1, FBN2, FBN3, FGF1, FGF10, FGF11, FGF12, FGF13, FGF14, FGF16, FGF17, FGF18, FGF19, FGF2, FGF20, FGF21, FGF22, FGF23, FGF4, FGF5, FGF6, FGF7, FGF8, FGFR1, FGFR2, FGFR3, FGFR4, FLT1, FLT3, FLT4, FN1, FOS, FRAS1, FREM1, FREM2, FREM3, FYRD1, GAS1, GAS2, GAS6, GCFC2, GDF1, GDF10, GDF15, GDF2, GDF5, GDF6, GDF9, GFER, GH1, GH2, GHRH, GLG1, GMFG, GNA11, GNA12, GNA13, GNA14, GNA15, GNAI1, GNAI2, GNAI3, GNAL, GNAO1, GNAQ, GNAS, GNAT1, GNAT2, GNAT3, GNAZ, GNB1, GNB2, GNB3, GNB4, GNB5, GNG10, GNG11, GNG12, GNG13, GNG2, GNG3, GNG4, GNG5, GNG7, GNG8, GNGT1, GNGT2, GNRH1, GNRH2, GPC6, GRB2, HAPLN1, HAPLN2, HAPLN3, HAPLN4, HBEGF, HDGF, HGF, HNF1A, HNF1B, HNF4A, HRAS, HSF1, HSPG2, IGF1, IGF1R, IGF2, IGF2R, IL1A, IL1B, IL1R1, IL1R2, IL2, IL2RA, IL3, IL6, IL9, IMPG1, IMPG2, INSR, INSRR, IRAK1, IRAK2, IRAK3, IRAK4, ITGA1, ITGA10, ITGA11, ITGA2, ITGA2B, ITGA3, ITGA4, ITGA5, ITGA6, ITGA7, ITGA8, ITGA9, ITGAD, ITGAE, ITGAL, ITGAM, ITGAV, ITGAX, ITGB1, ITGB2, ITGB3, ITGB4, ITGB5, ITGB6, ITGB7, ITGB8, JUN, KDR, KIT, KITLG, KLF10, KRAS, LAMA1, LAMA2, LAMA3, LAMA4, LAMA5, LAMB1, LAMB2, LAMB3, LAMB4, LAMC1, LAMC2, LAMC3, LAMTOR3, LEFTY1, LEFTY2, LHB, LIFR, LMTK1, LMTK2, LMTK3, LTA, LTBP1, LTBP2, LTBP3, LTBP4, MAP2K1, MAP2K2, MAP2K3, MAP2K4, MAP2K5, MAP2K6, MAP2K7, MAP3K1, MAP3K10, MAP3K11, MAP3K2, MAP3K3, MAP3K4, MAP3K5, MAP3K7, MAP3K8, MAPK1, MAPK10, MAPK11, MAPK12, MAPK13, MAPK14, MAPK3, MAPK7, MAPK8, MAPK8IP1, MAPK8IP2, MAPK8IP3, MAPK9, MAPKAPK2, MDK, MEF2A, MEF2B, MEF2C, MEF2D, MEPE, MERTK, MET, MKNK1, MKNK2, MMRN2, MRAS, MST1R, MUSK, MYC, NCAN, NFE2L1, NFKB1, NFKB2, NGF, NGFR, NRAS, NRG1, NRG2, NRG3, NRG4, NRP1, NRP2, NTF3, NTF4, NTRK1, NTRK2, NTRK3, NUDT6, OGFR, OGN, OSM, PAK1, PAK2, PAK3, PAK4, PAK5, PAK6, PDGFA, PDGFB, PDGFC, PDGFD, PDGFRA, PDGFRB, PENK, PGF, PIK3R1, PIK3R2, PIK3R3, PIK3R4, PIK3R5, PLCB1, PLCB2, PLCB3, PLCB4, PLCD1, PLCD3, PLCD4, PLCE1, PLCG1, PLCG2, PLCZ1, PLPP3, PPBP, PRG2, PRG4, PRKACA, PRKACB, PRKACG, PRKAR1A, PRKAR1B, PRKAR2A, PRKAR2B, PRKCA, PRKCB, PRKCD, PRKCE, PRKCG, PRKCH, PRKCI, PRKCQ, PRKCZ, PRKD1, PRKD3, PROK1, PSIP1, PTK2, PTK2B, PTK7, PTN, PXN, RAC1, RAF1, RAP1A, RAP1B, REL, RELA, RELB, RET, RIPK1, ROR1, ROR2, ROS1, RPS6KA1, RPS6KA2, RPS6KA3, RPS6KA4, RPS6KA5, RPS6KA6, RRAS, RRAS2, RYK, SEMA3A, SEMA4B, SEMA4G, SEMA5A, SH3RF1, SMC3, SOS1, SOS2, SPOCK1, SPOCK2, SPOCK3, SPON1, SPON2, SPP1, SRC, STAT1, STAT2, STAT3, STAT4, STAT5A, STAT5B, STAT6, TAOK2, TCF12, TCF15, TCF19, TCF20, TCF21, TCF23, TCF3, TCF4, TCF7, TCF7L1, TCF7L2, TEAD1, TEAD4, TEK, TFAM, TGFA, TGFB1, TGFB2, TGFB3, TGFBR1, TGFBR3, THPO, TIE1, TIMP1, TIMP2, TIMP3, TIMP4, TLN1, TLN2, TNC, TNF, TNFRSF1A, TNFRSF1B, TP53, TRADD, TRAF2, TRAF6, TYMP, TYRO3, UTS2, VCAN, VCL, VEGFB, VEGFC, VEGFD, WNK1, ZEB1, ZNF354A
Column: oncotarget-05-10198-s002.xlsx-Sheet1-MAPK_Signaling_Pathway
Caption: tissue transcriptomic data, we obtained the PAS profiles characteristic of the above cancer types (**Supplementary datasets 2**)

Genes (20): EXO1, FEN1, MLH1, MSH2, MSH3, MSH6, PCNA, PMS1, PMS2, POLA1, POLD1, POLE, POLR1A, RFC1, RFC2, RFC3, RFC4, RFC5, RPA2, RPA3
Column: oncotarget-05-10198-s002.xlsx-Sheet1-Mismatch_Repair_Pathway
Caption: tissue transcriptomic data, we obtained the PAS profiles characteristic of the above cancer types (**Supplementary datasets 2**)

Genes (13): EXO1, MLH1, MSH2, MSH3, MSH6, PCNA, PMS1, PMS2, POLH, RFC2, RPA1, RPA2, RPA3
Column: oncotarget-05-10198-s002.xlsx-Sheet1-Mismatch_repair_effect
Caption: tissue transcriptomic data, we obtained the PAS profiles characteristic of the above cancer types (**Supplementary datasets 2**)

Genes (203): AIFM1, AKT1, ANGPTL6, APAF1, AREG, ATM, BAD, BAK1, BAX, BBC3, BCL2, BCL2L1, BCL2L11, BDNF, BID, BIRC2, BMP1, BMP10, BMP2, BMP3, BMP4, BMP5, BMP6, BMP7, BMP8A, BTC, CASP12, CASP3, CASP8, CASP9, CCN2, CDKN2A, CHEK2, CLEC11A, CLEC14A, CRIPTO, CXCL12, CYCS, DIABLO, DRC4, EGF, EGFR, ENDOG, FADD, FAS, FASLG, FGF1, FGF10, FGF11, FGF12, FGF13, FGF14, FGF16, FGF17, FGF18, FGF19, FGF2, FGF20, FGF21, FGF22, FGF23, FGF4, FGF5, FGF6, FGF7, FGF8, FGFR1, FGFR2, FGFR3, FGFR4, FLT1, FLT4, FYRD1, GAS1, GAS2, GAS6, GDF1, GDF10, GDF15, GDF2, GDF5, GDF6, GDF9, GFER, GH1, GH2, GHRH, GLG1, GMFG, GNRH1, GNRH2, GPC6, HBEGF, HDGF, HGF, HTRA2, IGF1, IGF1R, IGF2, IGF2R, IL2, IL2RA, IL3, IL6, IL9, KDR, KIT, KITLG, KLF10, LEFTY1, LEFTY2, LHB, LTBP1, LTBP2, LTBP3, LTBP4, MDK, MDM2, MET, NGF, NGFR, NRG1, NRG2, NRG3, NRG4, NRP1, NRP2, NTF3, NTF4, NTRK1, NTRK2, NTRK3, NUDT6, OGFR, OGN, PDGFA, PDGFB, PDGFC, PDGFD, PDGFRA, PDGFRB, PENK, PGF, PIK3R1, PIK3R2, PIK3R3, PIK3R4, PIK3R5, PLPP3, PMAIP1, PPBP, PPID, PRKCA, PRKCB, PRKCD, PRKCE, PRKCG, PRKCH, PRKCI, PRKCQ, PRKCZ, PRKD1, PRKD3, PROK1, PRPS1, PSIP1, PTN, RPS6KA1, RPS6KA2, RPS6KA3, RPS6KA4, RPS6KA5, RPS6KA6, SEMA3A, SEMA4B, SEMA4G, SEMA5A, SLC25A4, SLC25A5, SLC25A6, SPON1, TGFA, TGFB1, TGFB2, TGFB3, TGFBR1, TGFBR3, THPO, TIMP1, TIMP2, TIMP3, TIMP4, TP53, TP53AIP1, TSPO, TYMP, UTS2, VDAC1, VDAC2, VDAC3, VEGFB, VEGFC, VEGFD
Column: oncotarget-05-10198-s002.xlsx-Sheet1-Mitochondrial_Apopotosis_m_Pathway
Caption: tissue transcriptomic data, we obtained the PAS profiles characteristic of the above cancer types (**Supplementary datasets 2**)

Genes (241): AKT1, ALK, ANGPTL6, AREG, AXL, BDNF, BMP1, BMP10, BMP2, BMP3, BMP4, BMP5, BMP6, BMP7, BMP8A, BTC, CCN2, CLEC11A, CREB3L4, CRIPTO, CSF1R, CXCL12, DDIT4, DDR1, DDR2, DGKZ, DIRAS3, DRC4, EGF, EIF3A, EIF3B, EIF3C, EIF3D, EIF3E, EIF3F, EIF3G, EIF3H, EIF3I, EIF3J, EIF4A1, EIF4A2, EIF4B, EIF4E, EIF4EBP1, EIF4G1, EIF4G2, EIF4G3, EPHA1, EPHA2, EPHA3, EPHA4, EPHA5, EPHA7, EPHA8, EPHB1, EPHB2, EPHB3, EPHB4, FGF1, FGF10, FGF11, FGF12, FGF13, FGF14, FGF16, FGF17, FGF18, FGF19, FGF2, FGF20, FGF21, FGF22, FGF23, FGF4, FGF5, FGF6, FGF7, FGF8, FKBP1A, FYRD1, GAS1, GAS2, GAS6, GDF1, GDF10, GDF15, GDF2, GDF5, GDF6, GDF9, GFER, GH1, GH2, GHRH, GMFG, GNRH1, GNRH2, GPC6, GPLD1, HDGF, HGF, HIF1A, HRAS, IGF1, IGF2, IL2, IL3, IL6, IL9, INS, INSR, IRS1, KITLG, KLF10, KRAS, LEFTY1, LEFTY2, LHB, LMTK1, LTBP1, LTBP2, LTBP3, LTBP4, MAPK1, MAPK10, MAPK11, MAPK12, MAPK13, MAPK14, MAPK3, MAPK4, MAPK6, MAPK7, MAPK8, MAPK9, MDK, MLST8, MRAS, MTOR, NGF, NRAS, NRG1, NRG2, NRG3, NRG4, NTF3, NTF4, NUDT6, OGN, PDGFA, PDGFB, PDGFC, PDGFD, PDPK1, PENK, PGF, PIK3R1, PIK3R2, PIK3R3, PIK3R4, PIK3R5, PLD1, PLD2, PLD3, PLPP3, PPBP, PPP2CA, PPP2CB, PPP2R1A, PPP2R1B, PPP2R2A, PPP2R2B, PPP2R2C, PPP2R3A, PPP2R3B, PPP2R5A, PPP2R5B, PPP2R5C, PPP2R5D, PPP2R5E, PRKAA2, PRKCA, PRKCB, PRKCD, PRKCE, PRKCG, PRKCH, PRKCI, PRKCQ, PRKCZ, PRKD1, PRKD3, PROK1, PSIP1, PTN, PTPA, RAC1, RAC2, RAC3, RHEB, RHOA, RHOB, RHOC, RHOD, RHOG, RHOH, RICTOR, RND2, RND3, RPS6, RPS6KA1, RPS6KA2, RPS6KA3, RPS6KA4, RPS6KA6, RPS6KB1, RPTOR, RRAS, RRAS2, SEMA3A, SEMA4B, SEMA4G, SEMA5A, SPON1, STK11, TGFA, TGFB1, TGFB2, TGFB3, THPO, TIMP1, TIMP2, TIMP3, TIMP4, TSC1, TSC2, TYMP, UTS2, VEGFB, VEGFC, VEGFD
Column: oncotarget-05-10198-s002.xlsx-Sheet1-mTOR_Pathway
Caption: tissue transcriptomic data, we obtained the PAS profiles characteristic of the above cancer types (**Supplementary datasets 2**)

Genes (17): BAX, MAP2K4, MAP3K2, MAP3K3, MAP3K4, MAP3K5, MAPK10, MAPK8, MAPK9, NGF, NGFR, SMPD1, SMPD2, SMPD3, TP53, TRAF2, TRAF4
Column: oncotarget-05-10198-s002.xlsx-Sheet1-NGF_p_Pathway
Caption: tissue transcriptomic data, we obtained the PAS profiles characteristic of the above cancer types (**Supplementary datasets 2**)

Genes (72): AKT1, ARAF, ATF4, BRAF, CDC42, CREB1, CREB3, CREB3L4, CREBBP, CRK, ELK1, FRS3, GAB1, GRB2, HRAS, KRAS, MAP2K1, MAP2K2, MAPK1, MAPK3, MAPK7, MRAS, MYC, NFKB1, NFKB2, NGF, NGFR, NRAS, NTRK1, PDPK1, PIK3C2A, PIK3C2B, PIK3C2G, PIK3C3, PIK3CA, PIK3CB, PIK3CD, PIK3R1, PIK3R2, PIK3R3, PIK3R4, PIK3R5, PLCG1, PLCG2, PRKCD, PRKCZ, PTPN11, RAC1, RAC2, RAC3, RAF1, RAP1A, RAP1B, REL, RELA, RELB, RHOA, RHOG, ROCK1, ROCK2, RPS6KA1, RRAS, RRAS2, SHC1, SHC2, SHC3, SNTA1, SOS1, SOS2, SRF, TRAF6, TRIO
Column: oncotarget-05-10198-s002.xlsx-Sheet1-NGF_p_Pathway_1
Caption: tissue transcriptomic data, we obtained the PAS profiles characteristic of the above cancer types (**Supplementary datasets 2**)

Genes (17): BRCA1, CSNK2A1, CSNK2B, DCLRE1C, FEN1, LIG4, MRE11, NBN, PNKP, POLM, PRKDC, RAD50, SIRT1, WRN, XRCC4, XRCC5, XRCC6
Column: oncotarget-05-10198-s002.xlsx-Sheet1-NHEJ_mechanisms_of_DSBs_repair_effect
Caption: tissue transcriptomic data, we obtained the PAS profiles characteristic of the above cancer types (**Supplementary datasets 2**)

Genes (30): ADAM17, FBXW7, HAT1, HDAC1, HDAC10, HDAC11, HDAC2, HDAC3, HDAC4, HDAC5, HDAC6, HDAC7, HDAC8, HDAC9, LFNG, MAML1, MAML2, MAML3, MFNG, NCOR2, NCSTN, NOTCH1, NOTCH2, NOTCH3, NOTCH4, PSEN1, PSEN2, RBPJ, RFNG, SNW1
Column: oncotarget-05-10198-s002.xlsx-Sheet1-Notch_Pathway
Caption: tissue transcriptomic data, we obtained the PAS profiles characteristic of the above cancer types (**Supplementary datasets 2**)

Genes (32): CCNH, CETN2, COPS2, CUL4A, DDB1, DDB2, ERCC1, ERCC2, ERCC4, ERCC5, ERCC6, ERCC8, LIG1, LIG3, PCNA, POLD1, POLD2, POLD3, POLD4, POLE, POLR2A, RAD23A, RAD23B, RFC2, RPA1, RPA2, RPA3, RPA4, UBB, XAB2, XPA, XPC
Column: oncotarget-05-10198-s002.xlsx-Sheet1-Nucleotide_excision_repair_effect
Caption: tissue transcriptomic data, we obtained the PAS profiles characteristic of the above cancer types (**Supplementary datasets 2**)

Genes (491): ACVR1, ACVR2B, ACVRL1, ALK, ANGPT1, ANGPT2, ANGPT4, ANGPTL1, ANGPTL6, AP2A1, AREG, ARHGEF7, ATF2, AXL, BAX, BCL2, BDNF, BMP1, BMP10, BMP15, BMP2, BMP3, BMP4, BMP5, BMP6, BMP7, BMP8A, BMP8B, BMPR1A, BMPR1B, BMPR2, BTC, BTK, CASP3, CASP6, CCL1, CCL11, CCL13, CCL14, CCL15, CCL16, CCL17, CCL18, CCL19, CCL2, CCL20, CCL21, CCL22, CCL23, CCL24, CCL25, CCL26, CCL27, CCL28, CCL3, CCL3L1, CCL4, CCL4L1, CCL4L2, CCL5, CCL7, CCL8, CCN2, CCR1, CCR10, CCR2, CCR3, CCR4, CCR5, CCR6, CCR7, CCR8, CCR9, CCRL2, CD2, CD247, CD27, CD28, CD3D, CD3E, CD3G, CD4, CD40, CD40LG, CD70, CD80, CDC25C, CDC42, CEBPA, CEBPG, CER1, CLEC11A, CREB1, CRIPTO, CSF1, CSF1R, CSF2, CSF2RA, CSF2RB, CSF3, CSF3R, CX3CL1, CX3CR1, CXCL1, CXCL10, CXCL11, CXCL12, CXCL13, CXCL14, CXCL16, CXCL2, CXCL3, CXCL5, CXCL6, CXCL8, CXCL9, CXCR1, CXCR2, CXCR3, CXCR4, CXCR5, CXCR6, DAP, DAXX, DDIT3, DDR1, DDR2, DRC4, EGF, EGFR, ELK1, ELK4, EPHA1, EPHA2, EPHA3, EPHA4, EPHA5, EPHA7, EPHA8, EPHB1, EPHB2, EPHB3, EPHB4, EPHB6, EPOR, ERBB2, ERBB3, ERBB4, ETV1, FAS, FASLG, FGF1, FGF10, FGF11, FGF12, FGF13, FGF14, FGF16, FGF17, FGF18, FGF19, FGF2, FGF20, FGF21, FGF22, FGF23, FGF4, FGF5, FGF6, FGF7, FGF8, FGFR1, FGFR2, FGFR3, FGFR4, FLT1, FLT3, FLT4, FOSL1, FPR2, FYRD1, GAS1, GAS2, GAS6, GDF1, GDF10, GDF15, GDF2, GDF5, GDF6, GDF9, GFER, GH1, GH2, GHRH, GMFG, GNA11, GNA12, GNA13, GNA14, GNA15, GNAI1, GNAI2, GNAI3, GNAL, GNAO1, GNAQ, GNAS, GNAT1, GNAT2, GNAT3, GNAZ, GNB1, GNB2, GNB3, GNB4, GNB5, GNG10, GNG11, GNG12, GNG13, GNG2, GNG3, GNG4, GNG5, GNG7, GNG8, GNGT1, GNGT2, GNRH1, GNRH2, GPC6, GRB2, HDGF, HGF, HRAS, HRH4, HSPB1, IGF1, IGF1R, IGF2, IL10, IL10RA, IL10RB, IL11, IL11RA, IL12A, IL12B, IL12RB1, IL12RB2, IL13, IL13RA1, IL13RA2, IL15, IL15RA, IL16, IL17A, IL17RA, IL17RC, IL18, IL18R1, IL19, IL1A, IL1B, IL1R1, IL1R2, IL2, IL20, IL20RA, IL21, IL22, IL22RA1, IL23A, IL23R, IL24, IL26, IL2RA, IL2RB, IL2RG, IL3, IL3RA, IL4, IL4R, IL5, IL5RA, IL6, IL6R, IL7, IL7R, IL9, IL9R, INSR, INSRR, IRAK1, IRAK2, IRAK3, IRAK4, JUNB, JUND, KDR, KIT, KITLG, KLF10, KRAS, LCK, LEFTY1, LEFTY2, LHB, LIF, LIFR, LMTK1, LMTK2, LMTK3, LTA, LTBP1, LTBP2, LTBP3, LTBP4, MAP2K3, MAP2K6, MAP3K1, MAP3K10, MAP3K3, MAP3K4, MAP3K5, MAP3K7, MAP3K8, MAPK11, MAPK12, MAPK13, MAPK14, MAPK8IP2, MAPKAPK2, MAPKAPK3, MAPKAPK5, MAX, MDK, MEF2A, MEF2B, MEF2C, MEF2D, MERTK, MET, MKNK1, MKNK2, MRAS, MST1R, MUSK, NFKB1, NGF, NGFR, NPTN, NRAS, NRG1, NRG2, NRG3, NRG4, NTF3, NTF4, NTRK1, NTRK2, NTRK3, NUDT6, OGN, OSM, OSMR, PAK1, PDGFA, PDGFB, PDGFC, PDGFD, PDGFRA, PDGFRB, PENK, PF4, PF4V1, PGF, PIP, PLCB1, PLCB2, PLCB3, PLCB4, PLCD1, PLCD3, PLCD4, PLCE1, PLCG1, PLCG2, PLCZ1, PLPP3, PPBP, PRKCA, PRKCB, PRKCD, PRKCE, PRKCG, PRKCH, PRKCI, PRKCQ, PRKCZ, PRKD1, PRKD3, PROK1, PSIP1, PTK7, PTN, PXN, RAC1, RALA, RALB, RALGDS, RET, RIPK1, ROR1, ROR2, ROS1, RPS6KA5, RRAS, RRAS2, RYK, SEMA3A, SEMA4B, SEMA4G, SEMA5A, SHC1, SHC2, SHC3, SOS1, SOS2, SP1, SPAG9, SPON1, SRC, STAT1, TAB1, TAB2, TAOK2, TEK, TGFA, TGFB1, TGFB2, TGFB3, TGFBR1, THPO, TIE1, TIMP1, TIMP2, TIMP3, TIMP4, TNF, TNFAIP6, TNFRSF10A, TNFRSF10B, TNFRSF10C, TNFRSF10D, TNFRSF11A, TNFRSF12A, TNFRSF13B, TNFRSF13C, TNFRSF14, TNFRSF17, TNFRSF18, TNFRSF1A, TNFRSF1B, TNFRSF21, TNFRSF25, TNFRSF4, TNFRSF8, TNFRSF9, TNFSF10, TNFSF11, TNFSF12, TNFSF13, TNFSF13B, TNFSF14, TNFSF18, TNFSF4, TNFSF8, TNFSF9, TP53, TRADD, TRAF2, TRAF6, TYMP, TYRO3, UTS2, VEGFB, VEGFC, VEGFD, XCR1, ZAP70
Column: oncotarget-05-10198-s002.xlsx-Sheet1-p38_Signaling_Pathway
Caption: tissue transcriptomic data, we obtained the PAS profiles characteristic of the above cancer types (**Supplementary datasets 2**)

Genes (72): ABL1, ADGRB1, AKT1, AKT2, AKT3, ATM, ATR, BAX, BCL2, BRCA1, CASP1, CASP10, CASP2, CASP3, CASP4, CASP5, CASP6, CASP7, CASP8, CASP9, CCND1, CCNE1, CDK2, CDK4, CDKN1A, CHEK1, CHEK2, CSNK1D, DDR1, E2F1, E2F2, E2F3, E2F4, E2F5, E2F6, EP300, FAS, FOS, GADD45A, GADD45B, GADD45G, GSK3B, HIF1A, HIPK2, KAT2B, MAPK10, MAPK11, MAPK12, MAPK13, MAPK14, MAPK8, MAPK9, MDM2, PIAS1, PML, PRKDC, PTEN, RB1, SFN, SIRT1, SIRT2, SIRT3, SIRT4, SIRT5, SIRT6, SIRT7, THBS1, TNFRSF10B, TP53, UBB, UBC, UBD
Column: oncotarget-05-10198-s002.xlsx-Sheet1-p53_Signaling_m_Pathway
Caption: tissue transcriptomic data, we obtained the PAS profiles characteristic of the above cancer types (**Supplementary datasets 2**)

Genes (331): ACTA1, ACTA2, ACTB, ACTG1, ACTG2, ANGPT1, ANGPT2, ANGPT4, ANGPTL1, ANGPTL6, AREG, ARFGAP1, ARFGAP3, BAX, BCL2, BDNF, BMP1, BMP10, BMP15, BMP2, BMP3, BMP4, BMP5, BMP6, BMP7, BMP8A, BMP8B, BTC, BTK, CASP1, CASP10, CASP2, CASP3, CASP4, CASP5, CASP6, CASP7, CASP8, CASP9, CCL1, CCL11, CCL13, CCL14, CCL15, CCL16, CCL17, CCL18, CCL19, CCL2, CCL20, CCL21, CCL22, CCL23, CCL24, CCL25, CCL26, CCL27, CCL28, CCL3, CCL3L1, CCL4, CCL4L1, CCL4L2, CCL5, CCL7, CCL8, CCN2, CD2, CD40LG, CD70, CDC42, CER1, CFL1, CFL2, CLEC11A, CRIPTO, CSF1, CSF2, CSF3, CX3CL1, CXCL1, CXCL10, CXCL11, CXCL12, CXCL13, CXCL14, CXCL16, CXCL2, CXCL3, CXCL5, CXCL6, CXCL8, CXCL9, DAP, DRC4, DSCAM, EGFR, FASLG, FGF1, FGF10, FGF11, FGF12, FGF13, FGF14, FGF16, FGF17, FGF18, FGF19, FGF2, FGF20, FGF21, FGF22, FGF23, FGF4, FGF5, FGF6, FGF7, FGF8, FGFR1, FGFR2, FGFR3, FGFR4, FLT1, FLT4, FYRD1, GAS1, GAS2, GAS6, GDF10, GDF15, GDF2, GDF5, GDF6, GDF9, GFER, GH1, GH2, GHRH, GLG1, GMFG, GNRH1, GNRH2, GPC6, HBEGF, HDGF, HGF, IGF1, IGF1R, IGF2, IGF2R, IL10, IL11, IL12A, IL12B, IL13, IL15, IL16, IL17A, IL18, IL19, IL1A, IL1B, IL2, IL20, IL21, IL22, IL23A, IL24, IL26, IL2RA, IL3, IL4, IL5, IL6, IL7, IL9, KDR, KIT, KITLG, KLF10, LEFTY1, LEFTY2, LHB, LIF, LIMK1, LIMK2, LTA, LTBP1, LTBP2, LTBP3, LTBP4, MAP2K4, MAP2K7, MAP3K1, MAPK10, MAPK8, MAPK9, MDK, MET, MYH1, MYH10, MYH11, MYH13, MYH14, MYH15, MYH2, MYH3, MYH4, MYH6, MYH7, MYH7B, MYH8, MYH9, MYL1, MYL11, MYL12A, MYL12B, MYL2, MYL3, MYL4, MYL5, MYL6, MYL7, MYL9, MYLK, MYO10, MYO15A, MYO18B, MYO1A, MYO1B, MYO1C, MYO1D, MYO1E, MYO1F, MYO1G, MYO3A, MYO3B, MYO5A, MYO5B, MYO5C, MYO6, MYO7A, MYO7B, MYO9A, MYO9B, NGF, NGFR, NRG1, NRG2, NRG3, NRG4, NRP1, NRP2, NTF3, NTF4, NTRK1, NTRK2, NTRK3, NUDT6, OGFR, OGN, OSM, PAK1, PAK1IP1, PAK2, PAK3, PAK4, PAK5, PAK6, PDGFA, PDGFB, PDGFC, PDGFD, PDGFRA, PDGFRB, PF4, PF4V1, PGF, PIK3R1, PIK3R2, PIK3R3, PIK3R4, PIK3R5, PLPP3, PPBP, PPP1CB, PPP1R12A, PPP1R12B, PROK1, PSIP1, PTK2, PTK2B, PTN, PXN, RAC1, RAC2, RAC3, RHOA, ROCK1, ROCK2, SEMA3A, SEMA4B, SEMA4G, SEMA5A, SPON1, TGFA, TGFB1, TGFB2, TGFB3, TGFBR1, TGFBR3, THPO, TIMP1, TIMP2, TIMP3, TIMP4, TNF, TNFSF11, TNFSF12, TNFSF13, TNFSF13B, TNFSF14, TNFSF18, TNFSF4, TNFSF8, TNFSF9, TYMP, UTS2, VEGFB, VEGFC, VEGFD
Column: oncotarget-05-10198-s002.xlsx-Sheet1-PAK_Pathway
Caption: tissue transcriptomic data, we obtained the PAS profiles characteristic of the above cancer types (**Supplementary datasets 2**)

Paper: PMC4259415 (part 3 of 4)
